Paper: PMC12399014
Source: Rummagene, which extracts columns of genes from supplementary tables. Genes are given as human symbols even where the study used another organism, and not in the table's order.

Column: 12882_2025_4364_MOESM2_ESM.xlsx-DEGs_in_Glomeruli-ensembl_id
Genes (128): GLIPR2 FYB1 MMP7 CD24 HBP1 CTTNBP2NL CYTH4 ABITRAM HLA-DRA NIBAN1 SLC7A8 ACOT7 PLAC9 JAG1 CPED1 TYROBP PYCARD CERS2 CCL21 IRAG2 F2RL3 SEPTIN1 SPIRE1 DDX51 AMZ2 MARCKS FBXO32 ECRG4 CFI PIGH ZNF655 ARHGAP15 GPC3 FAM89A FBLN5 C11orf96 IDUA TBCC STARD3NL COL8A1 LRRC45 PXDN ITGB2 RHOBTB1 TNFAIP2 AKAP13 LY86 NUDT7 KLHDC2 DNAJC11 FCER1G DNAJA3 JAML PIM1 C2 CCDC88B STAB1 PLAU TAGLN RWDD4 INPP5D LAPTM5 WIPF1 HAUS4 YEATS2 COL1A2 KCNQ1 MYO15B RALBP1 CD248 LYZ SRBD1 RUSF1 LAMC3 COL15A1 IGFBP6 REN RGS5 ADM HES1 ACTA2 SSBP3 IL7R HCST PTPRE FN1 CCL2 SIAH2 ARRB2 CDO1 GLTP NNMT AEBP1 CD44 TATDN3 RAB27A C1QC ADAP2 RERGL SERPINF1 MDK CPE DBP COL6A2 CD14 ABLIM3 HNMT ADGRE5 CSF1R COL3A1 GATD3 VPS52 NOTCH3 CXCL12 FITM2 SPP1 METTL6 FCGR2A COL1A1 EMILIN1 GNAI1 ANK3 COX4I2 TNFRSF1B FAXDC2 SLC25A30 CD163 LUM

Column: 12882_2025_4364_MOESM2_ESM.xlsx-DEGs_in_Glomeruli-symbol
Genes (127): SPP1 ECRG4 HLA-DRA CERS2 FCGR2A NNMT SPIRE1 FITM2 ACTA2 LAPTM5 GPC3 HES1 COL1A1 SLC25A30 C2 AEBP1 COL1A2 FAM89A PIM1 FCER1G RERGL CPE SERPINF1 TATDN3 CCDC88B KCNQ1 TYROBP LUM GNAI1 COL15A1 VPS52 FBXO32 SSBP3 PYCARD COL3A1 SEPTIN1 MARCKS CDO1 RALBP1 PXDN ABITRAM GLIPR2 STAB1 HNMT IRAG2 WIPF1 COL6A2 RWDD4 RGS5 MYO15B METTL6 FYB1 GLTP PLAC9 PIGH IL7R C11orf96 SIAH2 DBP F2RL3 FBLN5 REN LAMC3 COL8A1 CD14 ABLIM3 CSF1R DNAJA3 CD163 CFI SRBD1 CXCL12 ITGB2 RUSF1 TAGLN CD44 EMILIN1 ACOT7 LRRC45 LY86 AMZ2 ZNF655 TNFAIP2 KLHDC2 CCL21 C1QC HCST ADAP2 TBCC ANK3 HBP1 CTTNBP2NL JAG1 STARD3NL MMP7 LYZ DDX51 PLAU MDK RAB27A IGFBP6 ARRB2 NOTCH3 ADM NIBAN1 CCL2 HAUS4 JAML FAXDC2 PTPRE SLC7A8 NUDT7 CD24 AKAP13 TNFRSF1B DNAJC11 YEATS2 FN1 IDUA RHOBTB1 INPP5D COX4I2 CPED1 GATD3 ARHGAP15 CYTH4 CD248

Column: 12882_2025_4364_MOESM2_ESM.xlsx-DEGs_in_Tubulointerstitium-ensembl_id
Genes (111): WFDC2 UTP14A VIM RPL10A ZNF391 MTSS1 ARPC2 PPP4C SLC52A2 PSME2 ANO9 ARRB2 KLHL3 GYPC CES4A MISP RPS27 NMI RGS14 ENPP5 PFKP METAP2 RPS19 TIMP1 TOX3 MMP7 RSL24D1 RPS29 SOX4 SYCE1L TM4SF18 MAP2K3 AQP6 VASP ANXA2 COL8A1 VPS41 SPON2 NAV3 ARPC1B RPL41 RPS11 RPS9 RPS3A TWF2 RRP7A KDR FGF7 TPD52L1 PFN1 RPS5 FZD5 NICN1 LY96 RPS4X TGFBR3 CNNM2 TMSB10 CLIC1 PGM5 KCNK1 PPP1R9B CD99 RPL34 POMGNT1 SETD9 CNPY3 CD81 EDN1 S100A11 FES FLOT2 LETMD1 ETFBKMT SYNGR2 S100A10 IFI27L2 RPS12 SPINT2 ACE RPS2 MDK JPT1 TNFAIP2 RPL19 SLC12A3 TP53 DDX39A VDR ECRG4 VTN QPCT TUBGCP2 RASA4 NAP1L1 LDLR ADAP1 CDH16 LGALS1 CASTOR1 RPL10 RHOB DHDH HKDC1 KRT18 LAD1 RPL4 TNFRSF12A SLC8A1 ADNP RPL9

Column: 12882_2025_4364_MOESM2_ESM.xlsx-DEGs_in_Tubulointerstitium-symbol
Genes (116): MT-ATP6 PFN1 TOX3 ARPC2 FES RPL19 TUBGCP2 ARPC1B VTN NMI TWF2 PFKP RHOB ACE RPS3A ENPP5 HKDC1 UTP14A RPL4 CNNM2 SLC8A1 CES4A RGS14 EDN1 QPCT JPT1 TP53 KCNK1 DDX39A TNFAIP2 RRP7A CD99 NAV3 TMSB10 IFI27L2 SYCE1L RPS5 ECRG4 FGF7 RPS12 LDLR PPP1R9B MISP SPINT2 CD81 ETFBKMT MMP7 RPS29 RSL24D1 METAP2 LETMD1 ANO9 RPS2 ANXA2 RPL34 RPL10 MDK CLIC1 RPL9 ADAP1 NAP1L1 RPS9 NICN1 MT-ATP8 TIMP1 ADNP MT-ND2 LAD1 VASP KDR SOX4 FZD5 VPS41 SYNGR2 SLC52A2 SLC12A3 TNFRSF12A SETD9 MAP2K3 SPON2 KRT18 TGFBR3 KLHL3 PGM5 LY96 POMGNT1 PSME2 WFDC2 RPS11 MT-ND5 TM4SF18 GYPC RPS19 AQP6 CNPY3 MTSS1 DHDH ZNF391 S100A11 PPP4C RPS27 CDH16 MT-CYB COL8A1 LGALS1 VIM ARRB2 TPD52L1 RASA4 S100A10 RPL41 CASTOR1 RPL10A FLOT2 VDR RPS4X

Column: 12882_2025_4364_MOESM3_ESM.xlsx-Sheet1-Gene_symbol; 12882_2025_4364_MOESM7_ESM.xlsx-Sheet1-Unnamed_0
Genes (226): KCNK1 FBLN5 RPL4 ARRB2 HAUS4 SSBP3 NOTCH3 LRRC45 IGFBP6 C2 POMGNT1 CCL2 RHOBTB1 FCGR2A F2RL3 MYO15B VPS41 VDR DDX39A SEPTIN1 SPIRE1 ANK3 RPL10 GNAI1 KRT18 TP53 SLC52A2 CSF1R SIAH2 PPP1R9B LETMD1 SERPINF1 LUM CXCL12 MT-ATP8 ADM PYCARD GYPC REN ENPP5 WFDC2 MARCKS ACTA2 LY86 TNFRSF1B NNMT CD44 RPL10A CFI DNAJC11 COL6A2 RPS4X MMP7 IL7R STAB1 NUDT7 RERGL CDH16 IFI27L2 FBXO32 ZNF391 TNFRSF12A ANXA2 EMILIN1 RPS2 RWDD4 AKAP13 ACE LY96 VIM DDX51 CTTNBP2NL AMZ2 QPCT KLHDC2 DBP PFKP TIMP1 CD248 FAXDC2 COL1A1 PIGH NICN1 HLA-DRA NMI ACOT7 RHOB CNNM2 RSL24D1 SRBD1 SYCE1L DNAJA3 TUBGCP2 GLIPR2 TPD52L1 CYTH4 LGALS1 WIPF1 LAD1 C1QC RPS9 INPP5D SLC8A1 METTL6 RALBP1 ADAP1 RPS27 TYROBP FZD5 PIM1 COL8A1 CD99 GLTP RRP7A AEBP1 MTSS1 C11orf96 LAPTM5 LDLR HNMT NAP1L1 PXDN CNPY3 RPS5 MDK TMSB10 TBCC RPL19 KDR YEATS2 ADNP ABLIM3 HES1 FITM2 ARPC2 CPE CES4A LYZ ADAP2 KCNQ1 METAP2 CDO1 SYNGR2 RPS11 PFN1 RPL34 CLIC1 VTN RPL9 COX4I2 SLC7A8 TNFAIP2 VASP CD163 FLOT2 S100A11 FCER1G FES ARPC1B FAM89A STARD3NL SOX4 SLC12A3 RPS19 TATDN3 COL3A1 ARHGAP15 FN1 ZNF655 TOX3 SLC25A30 FGF7 MT-CYB ITGB2 CCL21 RASA4 RGS14 VPS52 MT-ATP6 COL15A1 PTPRE ANO9 COL1A2 KLHL3 UTP14A SPON2 PGM5 CCDC88B PSME2 PLAU HBP1 PPP4C GPC3 SPINT2 RAB27A CD24 MT-ND5 CERS2 CD81 CD14 HCST HKDC1 RPL41 TWF2 MT-ND2 RPS12 MAP2K3 CPED1 S100A10 AQP6 TAGLN IDUA SETD9 EDN1 LAMC3 NAV3 DHDH SPP1 PLAC9 RPS29 RGS5 TGFBR3 JAG1 RPS3A MISP TM4SF18

Column: 12882_2025_4364_MOESM3_ESM.xlsx-Sheet1-Ensembl_ID
Genes (233): STARD3NL NMI LDLR FBXO32 GATD3 RPS12 SLC12A3 CLIC1 FYB1 S100A11 NIBAN1 JAG1 FCGR2A TMSB10 MYO15B NAP1L1 FCER1G RPS27 ACE RSL24D1 CD14 IRAG2 CD163 MAP2K3 RWDD4 KRT18 VPS41 NNMT PXDN SPP1 CD44 SIAH2 C11orf96 AQP6 ADAP2 ANK3 COL1A2 PFN1 VASP SSBP3 TWF2 CCL2 VIM RPL4 CD81 ACTA2 INPP5D RHOBTB1 PPP4C MARCKS CCL21 RGS5 VTN RALBP1 CNPY3 ARHGAP15 ANXA2 PYCARD DHDH LY86 TM4SF18 ANO9 STAB1 MDK JPT1 RPL34 LUM RASA4 PLAU YEATS2 RERGL PFKP HES1 FLOT2 TPD52L1 HKDC1 S100A10 IFI27L2 TUBGCP2 FN1 KLHDC2 CCDC88B NUDT7 MTSS1 NICN1 CD24 METAP2 CTTNBP2NL SERPINF1 PLAC9 FZD5 POMGNT1 GNAI1 CPED1 TIMP1 HBP1 CYTH4 WFDC2 TP53 ECRG4 RPS2 COX4I2 SYNGR2 DDX39A ADAP1 RHOB RRP7A CXCL12 TNFRSF1B ARPC2 SETD9 SLC25A30 ZNF655 ABLIM3 GLTP JAML ARRB2 HAUS4 IDUA MMP7 RPS29 DNAJC11 HCST RPS19 F2RL3 RUSF1 LAMC3 PIM1 AMZ2 TOX3 EDN1 ADGRE5 DDX51 SRBD1 KDR AKAP13 ZNF391 CD248 ITGB2 RGS14 CDO1 PTPRE ACOT7 HLA-DRA COL3A1 LETMD1 LGALS1 PSME2 NOTCH3 RPS5 SYCE1L HNMT ETFBKMT TAGLN SLC52A2 RPL19 FAM89A CNNM2 TNFAIP2 IGFBP6 LRRC45 C2 CES4A LAPTM5 NAV3 LYZ COL6A2 TYROBP EMILIN1 CFI FBLN5 FAXDC2 QPCT METTL6 DBP RPL10A PIGH IL7R RPL10 CERS2 RPL41 SPINT2 KCNQ1 PGM5 SLC8A1 SPON2 KLHL3 SLC7A8 GYPC LAD1 FITM2 ADNP UTP14A RPS4X FGF7 TNFRSF12A RPS9 C1QC COL8A1 WIPF1 REN TATDN3 GPC3 COL1A1 CSF1R FES CD99 COL15A1 VDR RAB27A GLIPR2 KCNK1 SOX4 RPL9 ADM TGFBR3 PPP1R9B TBCC RPS11 SPIRE1 ARPC1B DNAJA3 CDH16 AEBP1 VPS52 CPE LY96 CASTOR1 RPS3A MISP ABITRAM SEPTIN1 ENPP5

Column: 12882_2025_4364_MOESM6_ESM.xlsx-Glomeruli-Upstream_Regulator
Genes (483): PPP2R5E ITGB1 P2RY11 RUNX2 HAND2 PLA2G2A BTG2 EGR1 CPXM1 LGALS3 AHR GLI1 SNIP1 IRF4 CYBB CTSG SPON2 NODAL HOXA9 FOS TIGAR TP63 RFXANK MYB TGM2 AZIN1 PTPRJ METTL3 CNDP2 PLCE1 MYOC RFX1 MCAM PRMT1 NR4A1 NEUROG1 RCOR1 USP15 S100A8 UBE2K PCGF2 YWHAZ BCL2L1 EGFR INHBA TRIM29 TNFSF11 BMP7 CUX1 PADI2 CDKN1A NAPSA LHX1 KMT2C MITF TNFRSF12A NKRF PLAUR ZFYVE9 RBM3 CERS3 NEU3 MDM2 KITLG AKR1B10 MAML1 SRRM1 FGF8 ITGAV SREBF1 CALCA PRKCB GBP2 WDR4 GLI3 NSUN6 ESRP1 RBPJ CD36 RHBDD1 TNFRSF11A IL17A PIN1 RELA IGFBP2 BRD4 QKI CXCL16 GLS MMP1 CIRBP HSP90AA1 WWTR1 HSPB8 GATA4 GAPDH HIF1A HIVEP1 SMARCA2 NET1 GALNT3 DICER1 SPZ1 KHDRBS1 TWIST2 FGF12 PRKCA EOMES CXCR4 INPP4B ARID3B GAS7 SMAD2 NFKB1 TLR7 GABPB1 C5 BGN SIN3B SP7 MYC UCHL1 KLF6 GDF2 PLPP3 ADIPOQ SMAD1 IL1A LATS1 GTF3A UFD1 RAD21 PRDM4 CHI3L1 MAEL SNAI1 ETS1 HIC1 ZXDC NAE1 MEF2D FOXO1 PRKAA1 CXCL12 SPP1 FANCG PRTN3 PF4 SP1 IL4 JUN TP73 CCL21 ILF3 HSPB6 TNFSF9 HOXC11 SIRT6 ESR1 MAP2K7 FOXF2 RNF4 SKI HGF HSPB3 ACTG1 TGFB1 CIITA IGK OLFM2 ARID1A IL3 RAP1A RC3H1 ITIH5 MEFV RRAS2 MAFB WWOX ALOX5 CTNNB1 COLGALT1 BRD2 CEBPB RANBP2 MACROH2A1 PECAM1 FPR2 FTO VDR SETDB1 ARID2 MACC1 ECSIT GLI2 IRF3 CD44 STAT6 CTSB CD40 WDR73 NOTCH4 FHL2 PKNOX1 APOL1 THBS4 JAG1 PPARG AKR1C3 POGLUT2 YAP1 NUMB HTATIP2 EGFL7 RAD51AP1 MYD88 IL2 TEAD1 DDR1 RARB EIF2B5 TNFSF12 GSN IGFBP4 RACGAP1 IL18 MYEOV NLRP12 HAS1 LAMA4 ISG15 CCR2 PGR HDAC1 SERPINB7 MET SMARCD3 SIN3A UBB TNFRSF18 NOTCH1 TAFAZZIN FMOD USF1 SFTPA2 RFXAP PINK1 PLAU CAMP TNFRSF10A GAST SND1 CDKN2C COL3A1 BSG ZNF281 IFNG TBX5 MFAP4 TP53 COL5A1 IL13 LNX2 NRXN1 SMAD3 RHOH LY6E ROCK1 NCOA3 ZEB1 FASLG CD72 ZBTB7B CHUK TNF APLN HYAL1 FGFR2 RNF40 MAPK14 ANXA1 ATG7 C3 CERS5 KRAS SPARC ADAM10 NPLOC4 B4GALT6 PCBP1 FANCL PARP1 TGFB2 CCN5 GPX8 AMBP IGF2BP2 HP STAT5A GRN PDGFRB DGKH KLF1 DLK2 HMMR CD40LG MYO6 MIA NPM1 IL10 CIP2A RSL1D1 YWHAQ LACTB RGCC CD247 CCL5 MRTFB MMP9 GLIS1 TNFRSF25 KLF4 MGAT3 RETREG3 FZD8 HSD11B1 MAML2 SPDEF CEBPA MPC1 CYBA HDAC6 POU2F1 EP300 MAP3K13 BCOR TEAD2 AIF1 PDGFRA IL27 STAT1 SORL1 FANCC NSRP1 CHST15 NCF1 NKX2-3 SMC3 PKHD1 CX3CL1 EED HDAC2 PIK3CA NEDD8 NTRK2 DPYSL2 ITGA11 SATB2 MYOCD RYK SF1 TMPO JUNB CCN2 VGLL3 SFRP1 LRRFIP2 COL18A1 RND3 PRKG1 HNF4A LAMB1 PRAG1 CPEB1 PDE4A CSF1 SP100 UBA3 OCLN DSC2 OGA STK11 FAT1 EN1 KLF17 EXOC5 IGF2BP3 EPRS1 HTR7 TEAD4 PTPN3 DLL4 CERS4 TWIST1 ERBB2 RLN2 CCN3 RETN OGG1 PSMD4 PDX1 FAS ARRB1 SCARB1 SUPT20H PRKCD FXYD5 HAS2 PSME3 PDE4D SYK RFX5 WNT5A KDM3A FANCE FANCA STEAP2 SMARCA4 GLIPR2 DUSP1 P4HA2 PIWIL1 GREM1 ITGAL ACKR1 KLRD1 CHIA STAT3 RARA S1PR3 CSF2 TEAD3 CNOT12 NR3C1 TJP1 THRB CDKL2 ZMAT3 IL5 HSPB2 SEMA4D CBX5 MRTFA FBN1 PTBP3 TGFBR3 ADORA3 IL6 SP3 TBXT TCF7L2 PBX2 ATP6AP2 FOXQ1 ENTPD5 LGALS1 LRPAP1 DCLK1 IRF1 KCTD9 CD274 CALR CCN4 ITGA3 LATS2 SMOC2 FANCF MBNL3 KLHL42 SUZ12 IL17F PNO1 ZNF217 ATP6V1C2 DYSF GSE1 SMAD4 VIM TOLLIP MAP3K11 ALDH2 DDIT4 ERBB3

Column: 12882_2025_4364_MOESM6_ESM.xlsx-Tubulointerstitium-Upstream_Regulator
Genes (415): GLIPR2 SFRP4 CELF2 CLDN1 PTBP3 IGF2R BLACAT1 DOT1L SF3B4 CDC6 IGF1 MED14 NUDT16L1 DDX53 LIN28B CLCA2 ZNF43 LEO1 PAPOLA GMNN OSM SLC39A9 ANTXR2 EEF1G PYCR1 MYOF FUS CEBPA LARP1 ITGA11 PDLIM1 MAP3K13 ZNF277 MEOX2 AGAP2 IL19 CACNA1C PROZ NCF1 DNAJB6 TUBB4A CTDSP1 P2RY2 MCRS1 SFN RPS7 WRAP53 HINT1 PTK2B SRGN POLRMT CRTC1 ATP6V1C2 HNRNPC CCNB1 APOE TERT AGO2 XRCC5 SCUBE3 PTEN MTDH PLCD1 RASSF3 MYO6 PRLR HIVEP1 ZNF503 GSTO1 HNRNPD PAX5 NEK10 FAF1 ZNF528 DEPTOR TRIM37 BRCA2 RAPGEF4 PPM1B HDAC8 RPL23 RAB11FIP1 UBA2 RAD21 OGA SNRPB CLTB ZNF708 SMARCC2 MMP9 FHIT OPRM1 SERPINE1 PCSK9 SENP7 SLC38A5 HAS2 FAM120B WDR5 RPS6 DPYSL2 UCHL1 FZD8 FBXW7 GTF2I MUC4 ZNF365 DNAJA1 NR3C1 LGR5 STAT5A ARHGEF2 TRAIP HEY1 SEL1L GNL1 FTO ZNF254 IREB2 CLK1 RETN MDM4 EED HERC5 THBS4 TP73 PTGES MRPL12 CNOT12 MRTFA OGT PLAU RAP1A LIMA1 SP1 PTPN2 PROC MDM2 IL13 MPC1 SMARCA1 CDK19 ITGB1 TYMS TGFBR1 DLGAP1 NCAPG HOXA5 PSMC3 KLF4 RHBDD1 PODXL ZEB1 MED15 APP PKNOX2 RADIL MAPK1 COPS5 UBD KRT14 TIA1 ZFP42 KCTD9 KLF17 DAP3 RPL5 NSRP1 CTNND1 FOXF2 MEF2D ALKBH7 FBP1 RPS25 TEAD4 CASR SMAD3 NR2F1 KIF18B POU2F2 EHD1 SORL1 NAALADL2 ADIPOR1 PACS1 PLTP ZNF100 ASGR1 PEBP4 MIF SERPINB5 APOBEC3B ZNF91 ARHGAP35 CTNNB1 PTPN23 DCLK1 RALA IGFBP2 TNF SENP1 S100A4 RASSF6 RELA SOX30 IL6 TGFB1 PPID IRF2 S100A10 YWHAQ CCN1 KMT2E RNF34 MACROH2A1 NR5A2 TUSC3 NEDD9 SND1 PGR RPS6KB2 YARS2 MAP3K5 PCGF2 UBA1 NINJ1 CNOT8 RASSF8 OR51E1 OGG1 FA2H PCM1 FOXA2 ITGB5 ZFHX3 ITGB4 ESR1 FOXQ1 SSTR2 SNAI1 TSPYL2 ZNF665 CXCL12 RAMP3 RPL7A DUSP4 LRP6 TIMP3 IRX1 TP53INP1 CEL GFPT2 CDKN2AIP BRD2 SUZ12 YWHAG ZUP1 SPHK2 TRIM24 SMARCA4 ATP8B1 SLC25A5 VEGFA LATS2 SF3A3 TP53BP2 NFE2L3 PPP3CA TCF7L2 NT5E RUNX1 HGF FGF2 S100A16 HMMR RFFL RPS4Y1 DDX3X PTPN11 DDX19B S100B APH1A DUOX2 CDKN1A GNL3 UBQLN1 PHGDH HNRNPK NME3 SIRT1 LONP1 ALKBH1 PPP3CB PRKAA2 SMOC2 TMTC3 CNPY2 EZH2 TRPV1 KLF16 WDR4 CCN5 HDAC2 EEF1E1 KHSRP ZBED1 CUL7 PDZD2 ADIPOQ HIF1A MSX2 ZYX SMARCA2 IL11 LASP1 ZNF429 CDC25B SDCBP APH1B NFAT5 CCN4 DDB2 TRIM39 PTGS2 SLC12A6 LRIG2 ZEB2 PYHIN1 STAT3 PMP22 TRRAP RNF187 AR ACOT12 NDRG1 NSUN3 ARF6 TOP3A AKT2 MAP3K21 ZNF85 CCN2 GABBR1 CPEB1 PSENEN SNRPA1 SREBF1 POLE2 CST5 CCND1 MLH1 MAPK7 HMG20A LTF YWHAZ NTRK1 PTPRB RALB SNAI2 MAD2L2 YAP1 USP11 E2F3 TRMT13 MAP3K11 BACH2 SLC5A8 MVK ZNF431 SVIL CLTA GFM2 HOXD10 IL1B KRT17 STRN MCAT ST6GALNAC1 FGF8 RAD51 MYC ZDHHC2 LIPC THY1 MTO1 BCLAF1 STK26 SYVN1 GLI1 HUWE1 KLF5 WWP2 CALCR OVOL2 RB1 PNN RASAL2 HERC3 LCN2 RIOK1 DICER1 MTUS1 FOXP4 EP400 NEU3 ADGRL2 MYLIP GPC3 NUMB YEATS4 MORC2 GHR SPDEF ACTA2 DDX5
